Paper: PMC9706707 (part 18 of 20)
Source: Rummagene, which extracts columns of genes from supplementary tables. Genes are given as human symbols even where the study used another organism, and not in the table's order.

Column: mmc8.xlsx-Sheep-Unnamed_5
Genes (999): RBMS1 RB1CC1 FECH SLC25A3 TRMU MYLK3 MMAA MDFI ANXA10 KCNJ2 KIF13A VASH1 DGKA TNNC1 NLGN3 SCAF11 GHRHR NR1H3 FNDC4 ASB5 OGDH PDE6B OSBPL8 SLC26A4 TTC13 P2RY14 TNPO1 SYNC MRPS30 PSD2 FBXO4 SLC39A13 MLC1 PRKDC HOOK3 ARID5B ING3 TAF4 DLK1 GFPT2 ASAP2 NKX2-3 BORCS5 FAM131B TGM2 LURAP1L TPM4 WWP2 DUSP29 ERP27 DNAAF2 MSH4 SCLT1 GYS2 CDC16 WDFY2 ADCY6 RECK GTF3C4 STAT3 MECOM UBOX5 ADAM11 LRR1 RPRM ITIH2 TUSC3 ZNF518A SPACA9 GCNT3 SLC7A5 MED13L SNIP1 CCNG2 RHCG LOXL4 ASB9 SRP72 NALF2 EPB42 TCF15 ARFGAP2 PNPLA6 RELT NSD3 ALB RNF4 DES OGT ARRDC3 SPAG6 NDUFA10 LRP6 C1QTNF2 GABPA SEC61A1 SDE2 TMEM108 PDP2 ANKZF1 MCTP2 MCRIP2 CAV3 KMT5B DAG1 TCP11L2 CFAP100 SEMA5B PTPN21 CD164L2 HAO1 SIN3B ZBTB41 CUL5 LNPK ANKRD2 UQCC1 GCG PLPP7 SPARCL1 R3HDML ITGA1 ARR3 P4HA2 IBA57 CLDN14 MBOAT4 TEPSIN SMPD1 FBXO9 PRDM11 DPAGT1 SLC38A4 ABCG8 FAM234A SLC18A1 TYSND1 NEUROD4 RNF19A IPMK DEPDC1B UQCRQ CTSA STING1 CLDN18 ATL2 CCDC149 ATE1 PHF6 SLC7A11 GDF10 RLIM HLA-DMA AIG1 MON2 ERO1B OMD FCRLB RSBN1 GLG1 FRMD7 SHTN1 STXBP3 MNS1 TNRC6B KMT5C CDIN1 PPP1R21 DNPEP ITCH SFMBT2 ATG10 MAPK8IP2 GATA4 TATDN1 RFX6 SEMA3D NPTX1 JMJD1C ARL3 MEF2C MAP1LC3A ADD2 CLIP1 GATAD2A IFT56 EVC GPHN STRA6 CORO6 RPP38 RPAP2 PTGFR TIMP2 ADCY8 TERB1 TENT5B MYDGF VEZT IPO8 GSTZ1 PLPP4 PRKAA2 NCSTN CALB1 CTDSPL2 DNAJC24 CYP2U1 POLR1F UBE3B LMX1A RXRG PDE4D BCS1L NUS1 EXOC5 RDX ASXL2 SLC35B1 KLHDC4 RC3H2 LRSAM1 STAC3 RASA2 ARHGAP35 KCNT1 CENPK ITGAV NTF3 CLUH NRBP2 KCNQ4 MGAT5 ETV5 GSTCD NIBAN1 CABLES2 EIF5B NOL7 FTMT NTMT1 ARHGAP18 PRDM10 GPATCH2L RAB1A ETV6 RTCA SLC26A7 NFU1 HTR4 KLHDC8B ENPP2 PLAT OPA1 ARNT TBC1D23 COL12A1 XRN1 OXSM AAAS HRAS C9orf78 SNX3 NR2E1 GPR137B IGF1R EME2 FTO ODF1 SURF2 CLDN16 EIF3L MEGF11 MTRR JADE3 DDHD2 MEOX2 PCYOX1L LPCAT1 TPH2 ERC2 NYAP2 PUM2 NOX1 ERLEC1 KPNA6 DRC7 TMEM231 EFEMP1 RER1 MICAL3 AGL AKAP6 PIAS4 COQ9 PLEKHA6 MLKL GPR68 NAALADL2 DENND4C FABP4 RNF180 LSS BAIAP2 MANSC4 PHF20L1 MGRN1 PLEKHA5 GABBR2 HDGFL3 MYMK ELP4 OTUD4 SEPTIN8 CHRND SLC9A3 CCNO ZBTB35 DAGLB FNIP1 AP4S1 FOXP1 HOXC10 CA7 SYDE2 ZNF385A TIPRL WWOX NPRL3 FAM76A MAPK14 RGS13 SRPX2 CAPSL MRPL34 CYB5R3 SEPHS1 PPIC EXD1 KDM5A WDR48 GLE1 NAV1 ANKRA2 FKBP9 HABP4 CIAO2B SLC34A2 SENP5 SLC25A38 TTBK2 EML1 AFAP1 BCL9 PRICKLE2 BAG3 RCN2 PRKAG3 HARS2 GAL P4HB FBLN1 USP6NL PLCL2 ABCD2 PHLDB1 PRKCSH LIMD1 KIF5B PECAM1 NAPA FASTKD2 ASPHD2 GJA10 ABI1 SCRG1 CNEP1R1 PPP1R9A HELT SLC26A11 LBR OSBPL11 ROGDI ELOVL4 WARS2 LAMP1 WDR12 RELA TBCK TMEM63B SERINC5 HYKK BLNK AK5 LRRN3 CADM3 GRB14 ZNF292 CLYBL PLEKHG1 DLGAP4 CDKN2C C5orf22 FOXK2 PITRM1 PPFIA2 TRIO CYP2R1 PIBF1 C22orf23 KLRG2 SLC25A13 FMR1 TAX1BP1 ANGPTL7 MLLT3 PKD2 MVP CNPPD1 USP14 CFAP45 TMEM207 DENND6A P4HA3 INPP4A LYPD6B GFPT1 PLXNB1 GLA CEP57L1 KCNAB2 RIC8A NBEAL1 NIPA2 GINS3 RPS6KA1 CPEB1 KANSL1 ID3 SIAH2 MTRF1 CLPX CHURC1 OSBP CAPN2 ROR1 ATM GOLGB1 SERPINC1 SCG3 IL9 AURKAIP1 ALG14 PGS1 PTP4A2 ADGRG7 WDR54 LAPTM4A VPS45 WIPI2 FSTL5 DNMT3A TLK1 FBXO21 ATAD2B MRPL51 RAB11FIP3 LSM4 KIF2A MEX3B FREM2 SV2A MYL9 LRRC52 LUM MARCHF2 HNF4A ARHGAP26 PHKG1 ESYT2 QKI SFPQ LARP1 LATS1 KHK PEX14 CARHSP1 PTGER4 DPY19L3 XXYLT1 RALGAPB GJC2 IER5L RO60 TTC29 DOT1L ZNF423 BTBD19 SMPDL3B ABCC1 AHSG FTSJ3 BPNT1 UBE2O METTL5 POLK PPP1R27 ADH5 FAM174B LRRC8C STT3B GOT1 ENTPD3 ZDHHC17 TIGD5 COL6A2 PDAP1 ABHD10 RNF34 DDRGK1 RAPGEF4 ZNF521 CCDC28A RGS7 MANBA MED24 CCR7 CALHM3 OTOS IFFO1 GLYR1 ARHGAP24 CLEC3A SNF8 TMEM240 FOXP4 ZCCHC4 PGAP2 MAP1B NPY5R SIK3 MARK3 ANKRD40 UNC5A KCTD4 EIF1 RC3H1 ACSL3 DNA2 DCN APP SCN8A NAGPA FCRL6 PROX1 GGT7 MTMR7 CPXM1 SHOC2 NAB1 SCN4A PPM1D EPN3 TRPA1 ABCC5 LENG8 TCF7 HERC4 OTC SLC9D1 BCL9L TTC7B PLEKHA3 SERPINI1 HOXD8 KYAT3 COPS7B DAAM1 ZDHHC16 ESM1 CTNNB1 MIGA2 JPH1 RAB9A ARID4B FABP6 EEA1 ADA PDCL2 KCNMB1 PLEKHA1 FBXO30 SOCS4 TRAF5 PGLYRP2 LMBRD1 TNFRSF21 MINAR2 TCF25 BTBD7 TAB1 WDR59 RUSC2 ENDOV KCNA4 SYT9 ING1 OBSL1 LGR4 PCP4L1 NID1 PARD6A OSBPL7 IL1RAP SOX5 STAB1 RSPH1 CHRNA5 NELFE BOLA1 G6PC3 PEF1 DGKD SGSH WDR1 PIAS1 CMIP ORC2 KCNH7 CCDC137 TBC1D15 ABCB11 ANKIB1 CSRNP2 ZBTB39 TFEB NDUFS1 GYG1 CHIC2 PRPSAP1 FNDC3B HES1 SPNS3 TMEM268 RPS6KA5 CNOT2 EXOC3L1 PPP3CA ZNF512B LRPAP1 FEZ1 ATP6V0A2 CCBE1 HNRNPH3 DLL4 ATP6V1C1 CFAP77 BICDL1 COPZ1 DNAAF9 ACO2 CPD P3H4 ADGRL4 CXCR4 ADGRD1 METTL21C SKIC3 NIF3L1 MYOC PRKCI CYLD ARL6 ASB6 NMNAT2 KCNMA1 ADAMTS9 LZTS3 SEC63 TNKS LRRC1 PGK1 SOBP LNX1 MFSD2B PTCD3 ETV4 GIP CDCA3 MANEAL SGF29 NET1 CHAT ZNF385B BAZ2B PORCN AQP4 SLC4A3 SMURF2 LMLN ZNHIT3 CFL2 ATP8A1 BAIAP2L2 PRRC1 STK40 KCNF1 TCF3 LRRC8B FRMD4B PCSK4 INSRR EIF2D GADD45G PTPRM WDR11 CLK3 GPNMB ESPL1 PSMB1 SPP1 OGN ZNF536 TNC SLC25A1 TRIM9 ADGRG2 SORL1 KDM4B SMIM18 COPS7A GLT8D1 CCDC174 JAZF1 SEC24A BAIAP2L1 TCEA2 UNC5C CLCN3 FPGT CRAT BAG4 PPIL4 PTPN4 TRIM23 FKBP5 NR1H4 TAF3 PAK3 TAB2 TBC1D25 PARVB FAM120B TADA3 ATP8B2 SASH1 SEMA3A MTFR1 ITGA9 HCRTR1 FABP1 PLEKHA8 KAT2A GOLGA3 EPHX4 TK1 SLC38A8 SHOC1 SH2B3 DIPK2B IL12B ZFAT SPRING1 TFAP2D RSPO1 CHST9 PATZ1 SPAST CHST2 GPC4 PAK2 AP1M1 TSSC4 DPYD CPNE8 GTF3C3 SEC11A BMPER SH3GL1 CCDC127 MAST4 GJA5 GUCA2B GALNT6 DDX24 DDX42 RABEPK DGKE SOCS5 MID2 LACTB2 PREX2 SLC16A12 CHN1 SLC9A2 ELP6 RFLNB NEXN QARS1 HYLS1 GRPR SFSWAP DDX4 EXOC7 WFS1 RBPMS ECE1 CHRDL2 DEK PVALB DOCK5 POPDC2 TMX4 RNPC3 CACNB3 ZFPM2 KIT ZBTB7C CPNE2 REL CUL2 CFAP58 CCNT1 UXS1 IL18 DOCK1 MASTL SLC13A1 MIPOL1 ARPC5 AFMID PTPA LVRN PCGF6 FHOD3 TDRD3 CGRRF1 GRIK4 SPHKAP DPH6 ISG20L2 LIG4 PNKD WNT8A GGPS1 PRKAG2 ITGA11 DUSP10 THG1L CDC73 CD4 GFRA1 OMG PRELP TMEM237 CHKA MAP2K3 CREM PRDM1 PKDCC SLC13A5 STK3 PLK3 BMP5 ADAMTS2 ERBIN NPEPPS FAM169A NDUFS3 P4HA1 TSHB ZNF148 NSFL1C CHAC2 ANTXR2 MATN3 CUL4B ATP6V0A4 BOC PANX2 GNB3 EPHA1 ZNF462 SLC7A9 KLF12 AMDHD1 GNB1 PDZRN3 FRMD6 STK11 SLC6A6 ECSIT BPIFB6 SOST CCDC88A FDX1 EDEM3 SMPDL3A CDC37 NRG4 NCOR2 URI1 PPP1R26 SLC6A2 PDP1 KCNG3 PLA1A GNG13 GABRG1 MMP2 ANKS1A MLYCD GATB DFFB CARTPT CDH2 ADAMTS3 NDUFB9 FGFR3 NIPAL1 LPO DNAI3 HMGCL DCAF5 AARS2 CLDN10 IFT88 CAPN1 THAP4 PLA2G2E EEF1A2 MAB21L1 RASSF10 RGS21 COQ10A CORO2B PDK2 MARS2 TBXA2R MRS2 AMPH EXOSC1 IHH C12orf43 PCDH12 SERPIND1 GPC1 SNTG1 MYOZ1 SF3A1 DNAJB9 GPSM1 TFCP2L1 PRKD1 PPP2R3C CBLB NDST4 KTN1 PIWIL1 HAND1 HRH3 FBXW7 CPXM2 ATOSB P2RY6 PPP1R16B TIPARP NBAS GHDC ORC6 CDH4 CPM CROT MAP3K8 OPTC SNCG WASHC4 DCAF13 ZDHHC7 TRIM13 KLHL38 THAP1 HIF1A MYL4 KLB HSPB1 USP45 DMAC2L CISD2

Column: mmc8.xlsx-Sheep-Unnamed_6
Genes (997): QRICH1 ATF6 GALE SPAG6 PITRM1 TMEFF2 ASB14 CHDH TCOF1 UGGT2 BFAR TUFT1 CYP1B1 DHDDS CTXN2 SMPD1 UNC79 HS3ST5 SH2D5 ARHGDIA POLR2C TYRP1 GPRC5C TIMM10 FTO PSMB7 PBXIP1 TMEM207 PPRC1 IDH3B STX2 DOT1L ANKRD39 F13B CREM FLAD1 LRIT1 CIAO3 GBX1 MLLT11 SIX6 HAPSTR1 MOCS3 PDSS2 NPY GSTT4 KLHL27 RASA2 RBBP8NL LARGE2 SUN2 DBT PAFAH2 AURKAIP1 OAZ1 ST14 MYOZ2 NOL4 UBE2Q1 MGARP AGO4 SAT1 EVX1 SCGN GCM2 LMOD2 COMMD10 ARAP3 TGM2 NYAP2 ATPAF2 SLC32A1 ZMAT4 DDX41 MAST3 OTULINL DPP10 SLC35G1 CDK15 RAF1 B3GNT2 THSD4 TBC1D12 ITM2C FGL1 DDRGK1 MANEA PGLS DPY19L3 DDIT4 TKT ELF1 RPS6KA6 REPS2 KLHL5 MAP4K5 PRLH SLC13A3 SPDEF WEE2 DLK1 COL9A1 MVB12A RALY TECRL CHKA CFAP126 EIF3H ASB7 RHOV TAPT1 PPFIA1 DBR1 BEND6 GDF10 ATCAY PDXDC1 SMARCD1 SIDT1 TTLL9 PUS1 SH2D1A GSAP MED8 R3HDML HS3ST2 MANF GNAT3 FOXF1 CDCA3 SLC18A3 NCAPD2 IL13RA2 CSDC2 MYF5 ERGIC3 UNC45A BICC1 CCNF MYOD1 KPNA7 GJA8 CSDE1 IMMT EYA1 ARFGEF3 MBOAT1 SLC5A5 FOXS1 LY96 ARHGEF12 SELENOT SHROOM4 MRS2 PPP1R37 PNMT TMEM39B LACTBL1 MCTP1 IL21 MST1 DRD2 CAV3 BACH2 TRPA1 HOXC12 B4GALT7 HGS QDPR REN RANBP1 MTMR1 PDHX APOH OPN5 RASSF8 CCRL2 TCF24 IPO9 BICDL1 RAB12 DLK2 FGF22 MTO1 NAT10 NME8 MC5R SAP30 EXOSC1 SIRAL1 SYT4 HEATR3 MSRB3 UBA3 CPXM2 DMC1 CLCA2 ATP6V1A SRRD MCRIP1 TMEM263 CLCN5 MSGN1 MCM3 DRGX HSD17B7 BEST3 WDFY2 TIPRL TMEM52B RGS7 CENATAC DOK2 IL6 CRTAC1 GJA5 MANSC4 SPP2 GADL1 TMEM38B SIM1 TMEM174 ASB18 AGO2 FMR1 STUB1 SCN4A FASLG UNC5D DYRK2 HIPK3 GCNT3 KANK4 ZBTB33 EEPD1 PAK5 GSPT1 HERPUD1 ZMYND10 FCRL6 C8B DIS3L UBXN10 GABRA3 DYNC1I1 AMDHD1 GALNT16 DNAJC1 FGF8 CRAT MAP3K12 DOHH PSTK ENOX2 HNRNPU CACNG1 BSX CFAP70 POLK ADPRM YIPF4 PAX2 IL9 STK4 PPP4R1 FHL3 CAMK2G SOX14 CNIH4 UBTF CEP135 NR6A1 COLGALT2 LIN7C MICAL2 FETUB SSBP4 MAPK8IP2 ENTREP1 DAB1 CCDC149 SLC1A3 CNTN4 APOOL TYK2 PI4K2B CYB561D2 TNNT1 ANPEP BDH1 JADE2 KLF12 CYLD DPYSL5 LIAS WIF1 MYPN EXOSC2 OSTN SOCS4 LDAH PANK4 SERAC1 EEF1A2 CNGB3 CTSH ABCG5 MBOAT2 RNF34 ARL14 SNX3 CDIP1 DOCK3 METAP1 OTUD7B RD3 HSPB3 PIK3CD ZC3H6 IL6R MED12 PSMB4 PIN4 AP4S1 BBOX1 WDR89 CCDC148 SHKBP1 DBX2 TM7SF3 GMPPA SERTM1 ABCG8 NDUFB9 FBN2 RHOH CACHD1 TMEM237 IPMK NPAS2 CRYBA2 DMRTA2 MAP2K6 TM2D1 ZIC1 NEUROD4 C21orf91 POMGNT1 TMEM214 ACTN1 NHEJ1 ELP3 ODF2 CCK ACSS1 MLX VGLL3 VTA1 LDLRAD4 HCK OVOL1 SLC35F3 TRAPPC9 LSAMP YAF2 TAAR2 VPS18 LMO1 CACNG3 BZW2 POGLUT1 SCRT1 ACVRL1 VSTM2A FEV SNX16 CAPN8 STARD5 MKRN2 MATCAP2 NTHL1 DCAF5 PKP2 MTMR11 ONECUT2 ZFPM2 ZFAT ROBO2 GATB CARTPT EYA4 CFAP144 DUSP6 MLC1 CLCA1 ZDHHC20 TCF15 PUF60 ECHDC3 MT4 SCLT1 CPLX2 ADAMTS17 MYT1L ZDHHC2 ATRIP GALNT14 PAQR3 SYBU PLEKHF2 OTC AQP8 YIPF1 GULP1 NPNT SOX9 RBPJL KLHL17 SETD3 CDX4 OMA1 USP10 IFNG CAND2 CFAP90 DPYSL2 DDR2 TST EN2 KLHL1 SYT12 MVK NAALAD2 TRIO TLE3 DERL2 SLC4A4 ANO3 MARF1 SACK1B FAM110D PPP2R2A TMEM106B MAD2L1 SLC5A11 PHF21A MAP3K14 IL12B ENOPH1 EFTUD2 POU1F1 FUT9 GRIN3B TCF7L2 CAMK4 PDGFRB LHX9 RBSN DMRT3 PTCD2 LRIG1 ITGBL1 CLEC1B FLRT3 BRPF1 GALNT3 LHX5 TBPL2 TERF2 C1QL4 FAM161B NRSN1 MECOM TRIM63 HNF4G GSC ARMH3 CERT1 CHRM3 PSEN1 YLPM1 SYNC VIM ACTL6A CHMP2A CYB5D2 GABRA5 MANBA RS1 ITGB5 SNTN LRRTM1 CA13 RNF145 DCAF17 TMEM61 SPINK6 MYF6 MTIF3 SPRED1 SIN3A SUGT1 NPS HSD17B4 UNC93B1 CBLN2 FGD6 CARD11 HDC TRAPPC4 GALR2 GINS2 CPN1 NIT2 PTPN11 INO80D FEZF2 STARD4 TRIM41 RAD18 HSD17B10 TRANK1 GLT8D2 SLC68A1 OVOL2 SMG7 PCGF6 TMEM240 MSRB1 CASK PDE6D GDF9 TACSTD2 LMX1B LCAT RDH10 TMEM185A PTPN3 PARP16 HHLA1 RARS2 CPA6 ABCF3 ABHD13 ELAVL2 LIX1 FNBP1 FGF6 PCYT2 PTPN14 SNIP1 MSANTD4 SAXO1 ANKRD54 SPRY1 PDGFRL TRAIP HOXC13 SHCBP1 UGCG HEPHL1 XPNPEP1 C8A IRF5 KCNN3 FRMD4A HAPLN4 MSL2 TOX3 LRRC38 HOXC11 AGRP FHIP2A MYOZ3 CLCN4 SPHKAP CEP78 TLE4 PSMD5 KLHDC8A MEIOC ASTN2 CHPF FSD1 CYP26C1 TUBG1 LIN52 LAP3 ABRACL CDH8 TXNRD2 EDN2 SYTL5 ARX PRKG2 RPL11 SUV39H1 NEUROD6 DFFB HSCB PLCG2 PAX1 CFAP77 SSTR5 RIOX2 PPARGC1A RRBP1 TMEM198 ASXL3 RUBCNL LHX6 MALSU1 SLC61A1 SFPQ CCT6B CCR10 AVPR1B DRD3 ERLEC1 TMEM209 CRP ZSWIM3 STC1 SRL PPP1R1A MYBL2 PDCL2 LRRC3B TRIM35 CTDP1 BLNK FADS3 WDR18 MTNR1A DNAJB13 VBP1 TMPRSS15 HIBCH SLC35B1 SACK1F CNDP1 LONP2 PEX16 CDC20B SP5 POLDIP3 RFC3 GPR26 FAM81B PGD BTG4 MAPT PEX12 TBX20 NKX1-2 ASTN1 POLR2F RAB38 ARID3A CDC25A RAB10 SULF1 HOXA1 FBXL4 GRIK4 CFAP65 ELOVL6 CLDN16 P3H2 ERBB2 PLIN2 AKR1A1 SRRM1 CLRN1 MPP2 MAP4K4 PTGER4 VPS37D FBP2 IGF1 PELI1 KIT CCKAR FERD3L ZNF513 NAV1 HSPB1 DENND2C SMIM5 COQ5 SEC63 TDRD9 ARRDC3 MMEL1 PSMD7 KYAT3 SLC10A2 CACNG5 ACSM3 SEPTIN12 NTSR1 NR4A1 EZH1 PITX1 KCNS1 SCPEP1 ATL1 HYOU1 TANC1 TXNL4B PTPN9 ARID1B EXOSC7 JCAD SLC29A3 DNAJC24 TWSG1 OGA MYADML2 KIF5A RPAP3 IRX5 SLC17A6 GAP43 FLT3 GMIP CYP7A1 ALX1 SLC1A4 SHLD1 SLC9A2 SLITRK3 FBXO42 PADI2 NALCN LRRC42 PAK1 CASP8 VWC2L BFSP1 CLEC3A RTCA GLE1 ACVR1C CAPN5 NUDT7 GPR83 MRPL34 PPP2R5C SYNE3 MGST3 ENKUR OTUD4 TLX3 ELOF1 SLC25A11 PPP1R21 WNK1 DDB1 HAGHL EVX2 DAPK1 CDK14 AP3M1 STRA6 DNAJC3 MAD2L2 XYLT2 DCLK3 PTPRN UQCC6 SLC25A3 PDGFRA MREG PRDM14 DYSF NT5C3B MARS1 EIF3A SLC7A14 GABARAPL1 MTA2 DNAJB9 GLI3 LRRK1 MC2R ALB NPVF HAPLN2 AMOTL1 NR4A2 PCP4L1 ACMSD MERTK RYK SIX1 RALGPS1 DDX28 BACH1 ATM EDA HTR2C SOX10 FBXO5 SIPA1 SELENOF SPON1 CCDC60 FBXO4 MAP7D2 RET FBXO21 RBMS3 LRRC52 MEIS2 DMBX1 POU3F4 GPX8 ATIC CDKN2C MIF4GD EHMT1 LGI3 PGAP2 DMP1 OXNAD1 VWA3A DSTYK MON1A INA BMP6 FEZF1 APBA3 MEX3A BDH2 LTBP2 RAG2 CDH2 TACR1 HOXC6 MPP1 ST6GALNAC5 PFKFB1 UBTD2 SNX2 NCOA5 KCNV2 GPR161 GRB14 NEK9 VSIG10 MYH7B HOXD12 SPATA4 TBCD COL2A1 CNTN2 SYT14 STAU1 AKAP1 DNAJC16 TENT5D CCNYL1 ELF5 GSX2 NAALADL2 ADAM11 SLC4A8 MKKS SAMD14 ABHD12 METAP1D LUM BPNT1 ST8SIA1 POLR3C DAO KLHDC1 RNF115 PIGK SRPX2 GHRHR TMEM163 RFX7 HYCC1 NAB1 MDFI SFSWAP CCDC61 HDAC3 GFAP CHRNB3 PREP EXTL3 GARS1 NFRKB CAPG SHTN1 F9 LMX1A RAB5A VAX1 AGK TBR1 OXSR1 POLR3K KRT12 KIF18B METTL23 FBXO3 LRRC10B GRPR USP4 PSMC3IP CHRM5 CHRNA2 LOXL4 DAPP1 CLDN14 PRMT8 PLCZ1 NOB1 INHA PPP1R3A EBF2 MSTO1 MRPL54 HRH3 TMEM252 TMEM51 PARP8 TLK1 BARHL2 ATP5F1D SLC30A4 TFAP2A MYMK ASB10 CENPK EMG1 OPN4 TENM3 STOML2 CDK1 G3BP2 DNAJC27 APOA4 AP5S1 UBQLN1 TMEM53 ONECUT1 FOS SYCP2L UBAP1 CGRRF1 CRHR2 PAH PTPN6 CEPT1 CDHR2 HGD USP33 LGMN FRMD6 STK10 ANKFY1 ISL1 HOXD10 FOXK2 UPB1 AQP2 PLOD1 RAB33A ZNF367 SPX NFU1 VTCN1 UPP2 THRA CNOT11 CACNB3 TINAG LGALS3 NLRX1 NXNL2 IPO13 DGKZ IL17B TMEM161A CNRIP1 RAD21 MIX23 TP63 LUC7L FA2H ROMO1 ILDR1

Column: mmc8.xlsx-Sheep-Unnamed_7
Genes (998): ARL5B BRPF3 ITM2C SGPP1 GGH UNC5A C2orf69 ATOH7 DTWD2 ST6GALNAC4 PEPD KLHL26 GABRB2 FAM219B LITAF ACO1 TRMT10C NTHL1 WDR53 ADCY9 TTBK2 SPRYD3 PACSIN3 WARS1 ARID2 SMARCD2 PDGFA UBXN2A SNX33 NUP107 ZBTB8A TBC1D8B GPR82 OSCP1 SLC6A15 ARMC9 SH3BGRL2 NOL4 RAI14 FAAP100 NPLOC4 KDM1A NDUFAF5 SLC8A3 C1orf210 SRSF3 PMS1 COX15 MICALL1 NCF2 TANC1 ERGIC3 IL31RA CHST15 RASL11A PRPF6 GLCCI1 NAGLU VAT1L EME1 DHRS7B CLEC16A LRRCC1 RARS2 GNPNAT1 TMEM114 SH2D1A HYOU1 MRPL20 PI4KB VPS18 TMEM64 EPHA2 DNAJC27 SOCS7 RUSC2 SMC4 RPAP2 DLG5 CACNA2D3 MATN3 ATF6 STAM MRPL48 DNMT1 COL1A1 SUDS3 CSE1L KAT7 NRDC FOXG1 PPWD1 ARHGAP18 RIMS3 CHORDC1 IQCB1 DMRTA2 PDE9A MBTD1 CPB2 SGIP1 HSPG2 TET2 SEC13 YTHDC1 HSD17B4 NSF TINAGL1 ZDHHC20 SLC26A3 EML3 SLC9A8 RBM47 ARCN1 STIM1 EIF4H PPFIA4 SNX2 GRXCR2 PDK3 CHRNA1 PIGH RORB PTGS1 FBXO5 RTF2 PGLS JARID2 DOK1 CHCHD1 FBXO28 TBC1D2B ARHGAP1 UBE2G2 CLEC12B THBS1 CUL3 ZC3H12B ZC3H12A TRAP1 NELFE C18orf21 SLAIN1 IL36R ACOX1 SLITRK1 XRCC2 PEX14 BLTP3A LGALS8 TMTC4 RANBP10 FBXO42 EHD4 GABRA1 ADSS1 SLC4A2 ELMO3 TTYH2 GHR EBF4 PPIP5K1 PRCC TRMT1L CDK17 PAK3 CCNK EIF2B2 USP5 CRYL1 RAB40B TMEM168 VPS13C ARL1 TRMT11 WWTR1 TIMM22 CCDC127 DISP3 OPRL1 NEK2 IST1 BTG4 SMARCA4 AHI1 C7orf57 PPP1R13B STARD8 PAX9 CENPQ PSEN2 PLS3 SH3GL3 A4GNT FOXRED1 TMEM255A YIPF5 EPN3 SMURF2 OSBPL6 ENPP4 TBCD WDR48 AKAP6 LCLAT1 DLX1 DYNLRB2 CERK SLC25A14 CLSTN2 SLC6A19 NEMF KCTD17 SLC35D4 TMEM59L AHSA1 SMYD5 CHST10 RAB11FIP2 GMFB APOBEC2 AFF2 GORASP1 MYCBPAP SLC9A7 CPNE3 GRIK4 RNF4 ATAD2B TPX2 AGK DENND11 RIN2 WDTC1 RBM39 PTPRU MYSM1 FEM1B LHX3 ALDH1A2 SLC4A9 PUS7 DPF3 SMYD1 CERS3 FKBP14 IRS1 WDR47 PHC3 CTLA4 MPC2 MFNG CTNNA1 GPA33 OTULIN LONRF1 ITIH5 GRPR NOP58 IRF2 KIAA0930 MTRFR STC1 SNAP29 HNF1A PPP4R3A EIF3B DIP2B STN1 RFC2 REEP3 LMBR1 APOA1 PIK3C2G ZCCHC4 ZDHHC7 SMAD1 HOXC13 FMNL2 SAMD4B CNNM2 MINDY3 SLC27A1 PTPRS DNAJA4 ABCD3 DCAF7 TMEM132E AGRP SLC25A16 GUF1 GPR183 DCTN4 TGFBRAP1 ZPR1 AHCTF1 KCNH6 DNAI1 CPEB3 CAST DNAJC22 IL21 FAM114A2 TM2D1 KCNAB2 GFPT1 TYK2 TOR1A DPYSL3 GSX2 GPR20 THSD1 PIAS3 CCNE1 HJURP PYROXD1 MRI1 MME MARF1 ABLIM3 ZC2HC1C MOCOS GALNT18 PLXNC1 PRR7 GFOD2 LIMS2 ATP9A CLINT1 HTRA1 CNDP2 SASH3 SLC5A11 PPP1R8 DPP4 FETUB TUFT1 ZW10 BAIAP2L1 DDC ECT2 KIZ TWF1 DOCK3 PPCDC PGAP2 IPO8 RRP9 STRA6 SF3A3 CREB5 PTCD2 SLIT3 ABCB10 MPZL2 TMEM266 CNTNAP1 ITFG1 RIC8B PI15 ITCH TRPV2 ANKS1A CTCF UNC45A SLC26A11 RAPGEF2 STAB1 GLRA2 RFWD3 FHIP1B ZBTB41 CDC23 CLSPN NARS1 SLC35B3 ATP13A1 TRAT1 RAMP2 FITM2 REXO5 RBM22 LAPTM5 LETMD1 TTC29 KDM7A CADM2 SUPT6H TECRL SMARCD1 SLCO2B1 CABP2 RNF166 NEO1 EIF2A MDH1B AXIN1 GTF2H1 MINAR1 CALR HELT TXNRD2 BPNT1 SYT17 PRSS35 RNF216 GRAMD4 TALDO1 SMC6 BDNF ARHGAP24 ACER1 STX1A ACSM5 DHX40 CRAT ZER1 KIF2A DMAC2L TMEM267 DLK2 ABI1 RBMS1 METAP2 ANGEL2 ORC2 NRBP1 CERS2 MAD2L1 OXNAD1 SH3TC1 CEP55 PLIN1 AGT PAPOLG GEM NAA20 LIMK2 ALKBH4 IPO7 CARD10 ZFAND4 CLDN10 CMSS1 SCAF11 AP4S1 DUS1L TRA2B PLK2 LRRC39 GABRP RPTOR CNOT2 PSMD4 RPUSD1 NCOA2 PKN1 SLMAP MEPE TMEM132A MRC2 RAB5A QKI KLHL3 MARCHF8 SLITRK6 REC114 BRICD5 MLKL BLNK LRRC71 TTI2 PCDH18 SLC52A3 NPHP1 KDF1 RDH14 STOML1 PSEN1 SAV1 C1QA CRB2 PSMB2 R3HDML ABRA APPL1 SLC25A33 VGLL3 MLLT6 SPATA17 FIG4 PLEKHA3 PDE6D CRBN YAP1 ACTR3 CAV3 ABCD4 BCLAF1 GABBR2 MASTL SCN3A FH CDKL2 SEMA6D IDE PPP1R27 TMEM106C SARS1 KCNV1 CSRNP2 SLC9A2 DOT1L ACTR8 CSF1R NAA15 PLEKHA5 GARRE1 UBXN10 TMEM248 TYW5 SAXO6 USO1 CAMSAP2 PGM2L1 TM9SF4 SYNC ERN1 CCBE1 IPO11 MSL2 TCP1 SIRT6 PDIA4 EXOC6B DUSP16 RPP40 PFKP KCNH5 ARSI CDC16 TMEM165 CNGA2 DRAP1 GKAP1 FCHO1 FZD6 ADCY3 MGAT3 PDLIM3 NCEH1 ID3 ANKRD40 ORC1 MSTN RANBP9 LPO GCM1 FKBP10 SLC25A19 IL10RA PANX3 PPP1R21 DCP2 SENP6 PRDM13 SOS2 CACNB1 IL12RB2 RPGRIP1L TMEM42 IFT57 MYO9B GPATCH1 RPS8 PAK1IP1 SLC28A3 ARSG VSIG10 POR LBX2 CPED1 TOP2A NUP98 SNAP47 SRGAP3 ABHD12 C15orf61 NAB2 CADM1 RAB34 PRR5 SLC38A10 TDRD3 SLC4A3 POLR3H PDC ZNF804A SOX6 VEZT LMOD2 ZMYND11 RASGEF1B TRIM41 MTX2 CHKA EIF4B CDC37 MCM5 XPO6 CYB5A TMEM128 DOCK5 FUCA1 PEX11G AGMAT KLHL40 TASP1 NECAB3 P3H3 CCSER2 EFL1 PPP1R3C CAB39L STEAP3 NISCH FAM162B DLG3 GRB14 NEK4 RTKN2 RAD51 ASB6 MRPS31 ALDOB NFYC FBH1 CFAP20 U2SURP GTF3C3 IFT74 SPDYA LAPTM4A LIMA1 KMT2C DAAM1 AGPS NTRK1 PLCB1 SESN1 E4F1 DCLK2 MIDN PAIP2 PLEKHH2 KARS1 MEST PGM3 PARS2 NLRC3 SETD5 CKAP2 CHRNB3 FRS2 PTBP1 OSR1 MCRIP1 INTS7 TRAPPC3 RECQL5 TRAPPC2L IFIH1 AMPD2 FBXO47 MYL4 UPRT PYGO1 PHF3 FBN1 STOM TFIP11 XIAP KCTD6 SBNO1 SLC25A25 NFS1 JHY DR1 AOAH AJAP1 GOLGA4 TCF21 CCDC122 RXYLT1 SSTR5 ZFAND1 STAC3 NKX1-2 LIN9 FLNA PPP1CA CRISPLD1 NOL10 SHOC1 ANAPC16 ADAM22 HARS2 MRPS9 BATF3 WASHC5 AIMP2 ST3GAL3 EPB41L3 TPP2 DLGAP4 FASTK SFXN2 PLEKHO1 ATP2A2 MAPT DDX51 CYP2R1 HAUS1 MT4 PLEKHM3 DNAJC16 CDADC1 EXOC1L ANGPTL4 SLC26A7 ASB7 DDB1 USP43 UBA5 CACTIN ST8SIA1 ARV1 MAP2K1 REL MAPKAP1 RNF10 FBXL12 TMEM101 LACTB2 STRAP LRIG2 ELFN2 KLHL17 USP48 SMIM14 NUF2 AIFM1 ZNF800 SH2D3C SORCS1 EFCAB5 DNAJC24 NRXN3 SCRN3 SCFD1 CDK10 SLC16A4 KIRREL1 MLX MOGS TWNK PAN2 LIN52 SCNM1 B3GNT9 TPI1 ZBTB44 TGDS CHAC2 HYCC1 NDUFS5 DLD TRIM23 GLRA1 AMMECR1 RNPEP SMARCAD1 CNMD TTK OGA PEF1 LUC7L CNDP1 CD79B GPR155 FOXS1 PITX1 PDXDC1 CSDE1 MEGF11 MSGN1 GK5 DPH5 SPEN SNCA AUP1 B3GLCT PDLIM4 TSR3 AKAP8L ACBD6 NOC3L RSPO2 MMRN1 TTC19 OTUD4 TOMM40L ABCB7 USP8 BEST3 VPS53 PTBP2 PHB2 SNX3 DBR1 CMIP RSPH1 WDR43 MTMR6 TBC1D8 MAP3K3 TPMT PDCD10 IPMK ATP10D UBL7 UTP18 SHOC2 NALCN FAABTP PEX5 PRRG4 PPEF2 FAM8A1 UQCC6 NHERF4 GPR158 MAP4K5 GLT8D1 UTP15 CDK1 MANF MAPK8 ACTA2 HYAL3 RAD9A BFAR SLC45A3 EIF3A SCG5 GNAO1 BORCS5 GTF3C1 ZNF341 RANBP3 MICU1 PHLDB1 GPNMB AIDA RRN3 SLC31A2 INPP5F AGPAT5 RASSF7 COXFA4L3 NRXN1 DAB2 WDR13 ADAMTS17 DNAL4 CDC42BPB KIF5A RIOK1 GAS2L3 MCTP1 TMEM100 FBXL5 CDH11 OXSR1 THRAP3 FBXO8 MAD2L2 LY96 PLD6 LRRTM4 TIPRL LVRN RAF1 GC CREB3 SYDE1 GZMA SLC25A28 PUS10 HRAS XYLB FAM169A SNRPC HSPA9 TACR2 VPS36 PSMD3 BUB1 WDR3 RRP12 NUS1 AMOTL1 MOCS3 SGTA ERCC4 STAP1 KCNS2 WDR81 GAPVD1 KIF18A SELENOF PRKDC PDE1C TMCO4 CNOT9 SLC4A4 LRRC42 POLR1B EME2 SCG2 TLK2 PDGFRB CACNG5 DCAF5 HECTD2 STRADB NFXL1 PLAA TLE3 MPV17L2 C1orf52 SPTLC2 CCDC32 RRH SLC30A1 INTS15 BLOC1S4 MYO19 SPAG9 AEBP2 LIMD1 SAP30BP FUCA2 TBX20 UBE3B C15orf62 B3GALT2 HACD4 ARL13B LRRC52 TADA3 MTR TTC28 IVD LZIC UHMK1 ACER3 ZFAT TUBD1 ADD3 ABCB8 KDM1B FOXM1 G3BP2 SHQ1 NPNT SMTN CDH7 GORASP2 CDK9 VPS45 MAP3K6 METTL21C SSR2 HORMAD1 ZBTB17 GATM SIK3 MLLT10 PTPN3 GDPD5 PRPF4 PRKCE S100A4 IL21R PTPN5 NEXMIF TBC1D12

Column: mmc8.xlsx-Sheep-Unnamed_8
Genes (999): FAM81A PLCB4 PPME1 TUFT1 TPPP2 SLC30A2 SLCO3A1 FRS2 SNX3 NOXA1 HOXD12 SPNS3 LNX1 FASTK GCN1 AHCYL1 SPRYD3 PRCC DNAJB4 MFSD8 TMEM120A RWDD3 SPAG6 SBF2 ZBTB24 NTMT1 S100A10 SLC29A3 TDG ANKRD44 TNFAIP6 TMEM220 TMED3 ZBTB40 PSMD7 NPEPPS KL LIN7C SLC68A1 FOXP4 SYT10 MSRB3 CCDC127 QPCT SLC7A5 ATRIP NDUFAF5 RAD51B ATP6V0D1 STIM2 TRH FAM76A GTF3C1 PIK3R5 UPK3A CSDE1 SEMA6D SCRN3 FZD9 PTCD2 NTS DISP3 AFF4 HABP4 FEZ1 ZIC1 SOSTDC1 TRIM55 PIK3R6 GCNT2 ITGA4 ABL2 OPTN RBP3 ZNF598 MSX2 HAUS1 BACH1 ATP13A1 TMEM41B ETNPPL PPP1R21 SERINC5 PIGK EIF3B LARS2 MRPL40 MAPK14 G3BP2 CIAO2B CLDND1 ASB18 NT5C1A EN2 KLF12 FERD3L PWWP2A LSM10 GPR180 LNPK INTS11 WWP2 RFX7 DNASE2B STARD4 MRPL28 PPP1CB LGI2 FAM204A SRM OBSL1 TANC1 MTIF2 INTS15 ERAL1 FAT2 PRMT7 KIF5A ST6GAL2 CCS SLC29A1 KIAA2013 AMN1 GRIK3 TMEM132A SUSD4 C1orf52 EPHX4 CLK2 MKRN2 ANKRD50 ECEL1 SMC1B KANSL1 NFKB1 OTUD7B POLG2 SLCO2B1 TXNRD3 EYA4 SLC4A4 CLCN7 SORBS1 NCKAP1 OSTM1 ATG101 STK3 ZNF326 WFIKKN2 HS3ST5 SART3 LMX1A PHF2 ARHGAP28 FASTKD4 SLC30A4 REEP4 RTF1 OSTN PFN4 ADAMTS2 COLEC12 TIMM22 OGDHL EVX1 GSK3B CMTR2 TIE1 NKX1-2 SMARCA4 ZFAND1 FEV FKBP14 GJC2 ASB7 EMC1 TM2D3 ECHDC1 LRRC43 ALG11 TMEM240 EIF4G1 MCRS1 KLRG2 SBNO2 NRBF2 CAMLG WRAP73 MRPL43 AAAS BARHL2 GABRG1 SCRG1 KBTBD12 TRAF6 SLC39A12 CCR7 CRYBB3 SLC7A14 IL1RAPL2 QPCTL RGS6 ANKRD39 WWC2 GAL SLC5A8 SLC7A9 TULP1 CNOT8 NKX2-2 PPP1R9B GLA CTDP1 JMJD6 JADE2 FARP1 RPP30 C5 GAB1 BSX PRICKLE1 HOXC11 ATCAY B4GALT4 MYO1A MAP7 MYO9B HSPB3 ARFGAP2 EPYC SLC6A13 MICAL1 DENND2D VCAN ADAP2 LTF MAP4K4 SGSH CTSO DYNC1H1 SEPHS1 APIP JMY FEM1B UBOX5 ZEB1 SLC49A4 HJV POMGNT1 MBOAT2 KCNH4 ADNP SUPT6H PGM3 TMTC4 CTPS1 TXLNA RAD1 VPS37D NFE2L2 SLC15A5 SLC2A6 MYOZ2 ALCAM ISL1 PAK1 EXOC6B E2F7 AGT AKAP12 MVD TOM1L1 WIF1 ERCC6 SIRT5 TMEM69 NOP53 CBLN4 AVL9 STK11 C8A TPD52L2 PITPNB FGF5 PPP2R5C F11 ADD3 VPS36 GLT8D2 SEMA3D NDFIP2 MAPK8IP2 NPTX2 THNSL2 ITGAV TCTN3 THEMIS PHLPP2 DIRAS2 SMOC1 SLC12A1 HCLS1 RNF10 NFATC3 STK32A TBX22 METTL27 QARS1 EIF4E1B MBD4 PANK3 HVCN1 PDSS2 DCPH1 SOX9 NUP188 WDR31 PTGES FGR NDUFB7 CREBBP RNPEP RAVER2 TFAP2D GPATCH2L DPY19L3 IGDCC4 NHERF1 BANP LRRC18 TFEC KCNIP2 PAX7 HADHA ENTPD3 MIER2 PTER PIAS3 CCNH HTT NECTIN3 STT3B IL17B UNC119 GATA3 ANO3 CCDC134 BTBD1 METTL22 KIF13A SPINK6 PGK1 GXYLT1 CCL5 SNX18 ZNF276 OGDH TEX264 EML3 FBXL20 SNTN GRIK4 ATP6V0D2 LMO1 FIG4 GSDME TAB1 SLC52A3 OPCML GBX1 EP300 TBL3 LRIG1 MANF FOXJ2 ANO6 SMPX MVP RPL3L ECSIT VSNL1 SLC30A6 TRAF5 GPR139 BRINP1 BEND3 ELP3 CPN1 NBAS GABRA6 SMAD5 ISOC1 STMN2 OLFM4 RNF216 STK4 TPI1 BDH1 DPH6 SHROOM4 AMPD2 TRIM28 DRD2 DLX3 ATM DMRT3 MAP3K13 SRMS GPD1 NOC2L MYL11 NEUROD4 AP1G1 CDC25A DEGS2 DENND2C GALNT14 NCAPG2 SF3A3 TBC1D12 RGS7BP SNRNP40 TRAPPC3 ALKBH4 FAM53B ENOPH1 B3GLCT ANKRD34B PTPRK UBE2T TESK1 DERL2 P3H3 DNAJC7 EXOC8 DENND6A VEZT ACTN2 CPB1 RPS6KA6 FBXO40 VWA3A MYMK ARF6 EDN2 RAP1GAP NUP93 OGA CHMP2B PTBP1 PLK1 GBA2 SLC37A2 MARK2 MEPE ZC3H10 NABP2 P2RX4 ST8SIA5 GPI NDUFB10 GRM3 PPM1F FBXO3 POLK PDHX MIX23 AGTPBP1 MFSD1 HYAL2 ADAMTS3 LYPLAL1 DARS2 RABL3 FEZF1 LSMEM1 RAG1 PPP2R5D CEP250 TTC7B GPR162 DTL FAM184B CDC45 PATL1 WASF3 TSGA10 GJB1 PHC3 DCAF17 INPP5D EIF2S1 KPNA3 GRID2 GPR158 NCOA6 RNF144B PRPF6 WLS NSD3 CCRL2 ACADL BTBD2 GAS2 BPIFC HAPSTR1 LONRF1 KANK4 CCDC148 CHD7 KCNG2 CISH PLTP NRGN IFT81 TMEM259 DNAJC16 KCND3 MSANTD2 TRIM33 ST8SIA1 RDH10 FLOT1 NGLY1 ZBTB20 SLC16A13 LAMP1 FKBP4 TIA1 TMEM106B EAF1 CCND3 COMMD5 ABCC5 RANBP1 CHRNA4 NUDC BLTP3A COX18 DLG1 LY96 TPRKB VPS18 CD28 ASCC1 UBAC1 ENKUR SEC24B P4HB MRPL10 UNC45A MLKL BMPR2 HOXD13 RAB11FIP2 NHSL1 ANGPTL7 OLFML3 RUVBL1 G6PC1 LIPH FLII TMC5 FBP1 CNOT11 PAPPA2 NXPH4 TBX21 AIFM1 MCRIP1 PGD DYRK2 CD180 SAMD5 SLC5A1 RNASE10 PRDM13 DAGLB HOXA3 TRMT5 ADSS1 CDK2AP2 FAM161B DOHH MFSD2B TRIM13 B3GNT4 LRRC52 ZBTB6 KCNH7 MRPS31 LZIC FNBP1L TAAR2 FAABTP RUVBL2 PLCZ1 DAAM2 TRNAU1AP TFAM TNRC6B RBM6 IPO9 UQCRC1 CEP95 MID1 SLC44A1 REEP3 MYCT1 RERGL SERPINI1 SASH3 KCNA10 GKN2 CGA GAR1 THAP4 TRRAP MCTP2 CSK CBX8 ATG13 CARD11 SNCB EXT2 LHFPL4 OTUD4 TYK2 MAP3K7 MSC CBX2 CDH4 PGM5 KDM5B TCF24 FGD6 RSPRY1 UBTD2 SGF29 HSPH1 ADGRA2 LDAH CFAP20 AGPAT5 SKIL ING1 PPFIBP2 KBTBD13 IL1RAP ABR VPS11 ATP5F1D DDX42 HOMER2 YIPF1 SOST ATF6 ELF3 TSEN2 MED12 RAB5A MT4 XPO6 CHURC1 KDM1A IGSF6 ASTN1 STK10 ACTC1 ECM2 PREX2 APMAP CSRP3 PIGQ CD164L2 GDAP2 RBMS1 TLX1 ITPRIPL2 TCF21 HOXB6 MUSK SLC35D3 ZC3HAV1L AMZ1 ECHDC3 PNPLA6 NDUFS5 GYS2 A1CF CEPT1 EML6 PKDCC MALT1 TAF4B SMIM18 ZBTB35 SIL1 PCID2 TMEM64 CEP85L COL12A1 USF3 PRRX2 ARIH2 SLC16A12 CC2D1B RAD54L2 FHIP2A RMDN3 PITX1 CCSER2 AP4S1 DHX35 PIN4 ARHGAP31 CFD KLHL38 ARFGEF2 EIF4EBP1 PIRT PCBP4 DNAJB9 BCAP31 PDIA4 C5orf15 ANKRD2 ADGRB3 POR GPR20 ANGPTL1 FAF2 SYNRG PMPCB RUBCN PIKFYVE VAMP7 CCNL2 C2orf69 KRT23 ZBTB7C P3H4 TMEM245 WAS MYLK2 GALNT13 WNT7A CILK1 CABP7 RBM14 LMX1B AMBRA1 GPM6B STK17B TMEM11 OGT ZNF804A PMPCA FAM120B ACO2 MYF6 SLC10A2 CDH10 OAF NR1H4 HYKK MALSU1 ABCG5 ANGPTL3 MAP3K14 KCNJ6 CPEB1 HNRNPU RDH14 STAT3 MTMR9 SMARCA2 ROR1 IDUA P4HA2 SPTAN1 ANKRD13A SH2D1A ADCY8 SIX6 GRIN2B CDC16 MED20 SIPA1 SOX14 DPH1 CZIB ZNF423 ERGIC3 PRCP GABRD RAB3A LRP8 COX4I1 FGF9 CDC73 SLC19A1 RRP15 PLCG2 SLC35F4 CEP63 ALDH5A1 ASIC4 TECRL METTL24 IER5L IKZF3 PGAM5 PLEKHA6 ARGLU1 NRSN1 ARX ATP10B RPGRIP1L MEF2B DDX41 TMEM198 PHF20L1 PSMD6 SLC43A2 MYBL2 PCDH18 CNPPD1 NPEPL1 SCAMP4 FYCO1 CHN1 FN3KRP TBR1 RAD18 ZNF507 FZD1 LRRC41 SMARCC2 PPWD1 EEF2K SLC6A17 HAPLN2 DACT1 LAMP2 ARHGAP44 SLC1A2 WSCD2 LCLAT1 MPZL3 POU3F4 MYOD1 GPR160 NLRC5 SPIRE1 CASP9 SLC22A3 NAV1 HRH3 ZSWIM7 SLITRK6 SGCE DUSP26 TANC2 CHDH SEC11A ABCA1 ORC6 ARPC5 CA7 SDR42E1 PPP1R37 INHA NPY HOXB9 THSD1 CLDN10 TSLIG3A PLPPR5 CENPK TEKT2 LONP2 PTPN9 BARX2 LRRC15 PLBD2 COL26A1 PLXDC2 PPRC1 BDNF SHF MYG1 SLC2A12 TAB2 RPAP2 RSPH9 DDIT4 KMT2C ACO1 PLD1 NOS2 PDLIM4 DNAH10 HTRA1 SCLT1 GPR18 CRP RNF144A EVX2 FBXO4 GALNT11 SSRP1 TDO2 TRPA1 WDR13 LLGL1 FAM120A USP31 FHOD3 TEKT3 LLGL2 SACK1C PTPA CEP43 C3orf70 CDC123 PHACTR2 MRPL54 SLC45A2 GRIFIN CARD10 P4HA1 HOXC10 HNMT CFAP65 STRA6 FUCA1 ZIC3 PRKCE PSAT1 ITGA2 NPAS3 TRAPPC3L PAX3 NFKBIB ST6GALNAC5 GCDH DDB2 LSG1 PARP1 SRP72 NEK9 ATOH7 RALA KCNRG AKIRIN2 PCP4 KCNJ3 DLG5 PANK4 HMGCL ZDHHC6 GABRA3 RBBP8NL CSTF1 TSHB CTTN ISL2 WNT8A TUBB1 ARPP21 NHLRC2 IFT56 MATN2 FBXO39 PDPK1 S1PR2 FGGY DCAF15 ZMAT2 RAC1 CCNK FKBP10 GJA3 SIN3A CAPN1 GYG1 PRPF8 CNOT2 COL17A1 SLC26A9 PSEN1 SHOX2 VAX1 ATL1 CARHSP1 BTBD10 KIFC3 KMO
